Paper: PMC12785821
Gene lists read by software from the paper's tables and supplementary files (Rummagene). Names were converted to human gene symbols, whatever the organism studied; row order is not kept.

Column: ijms-27-00417.nxml-Table_2-Galectin_Family
Genes (11): CLC LGALS1 LGALS12 LGALS13 LGALS14 LGALS2 LGALS3 LGALS4 LGALS7 LGALS8 LGALS9
